Paper: PMC8584750
Source: Rummagene, which extracts columns of genes from supplementary tables. Genes are given as human symbols even where the study used another organism, and not in the table's order.

Column: pgen.1009876.s003.csv--human_gene_symbol
Caption: **S1 Table**  mSigDB “HALLMARK_PI3K_AKT_MTOR_SIGNALING” gene list.(CSV)  Click here for additional data file
Genes (298): FKBP3 VAMP8 COPS3 TMPO ELAC2 GMNN GTF2H2 WRAP73 CEBPZ XRCC5 ARID3B CDC45 HAUS1 ERBB3 PHF10 HSPA2 APOE MBD2 PSMA3 GEMIN7 ACTA1 STIP1 SLC19A1 CRIPTO MSH2 SET GEMIN2 SSB TRIP13 GEMIN6 NANOG DIAPH1 HSPA14 ARMC6 PHGDH TMSB4Y FBP1 UNG WDR77 RPP40 RAD51 ITGB3BP FUS MNAT1 CKS2 GNL3 NPPB MRPS12 BUB1B WRN FEN1 POP1 RND1 PTMA MT1G DNMT3B ZNF593 CTBP2 NLE1 BCL2 PELP1 MCM10 GDF9 EXOSC8 RAD9A DAXX PSMA6 MTHFD1 RBPMS MSH3 ANXA2 PSIP1 DCTPP1 WDR33 PMF1 BIK MATK LUC7L3 NUP153 TP53 RAD54L TNFRSF8 MYC HNRNPAB HSPE1 SNRPD1 HDAC2 SRSF1 HDAC1 NME1-NME2 ANXA3 PHC1 PLSCR1 NOP56 CASP6 TNNI3 ORC6 TPX2 PHB1 ORC2 NTHL1 EXO1 POLR1C MSH6 NPM1 LSM5 SMN1 GMPS BAK1 PTPN6 PA2G4 CCNE1 BCCIP RPA1 ZNF281 POU5F1 BLM U2AF1 SNRPF PCYT1B MYBBP1A ANAPC1 PIAS2 RUVBL1 APEX1 PNP SNURF RFC5 PXN RASL11B KPNA2 H2BC4 TRAIP PPM1B LSM3 CDK1 POLD1 HMGA1 POLQ RFC3 AATF SYNCRIP ANP32A PAK3 NOP58 CCNB1 GPRIN2 FUBP1 RBM14 PNN HSP90AB1 NOLC1 BRIX1 SUPT3H NUCLEOLIN HSPD1 SPAG5 LSM4 TGIF1 LSM1 CHEK1 TDP2 MCM4 TCERG1 OTX2 HMGB1 HPRT1 VASP KAT7 BIRC5 POLG2 NUDT1 FBL TK1 CDC25C TCOF1 NTAQ1 RCHY1 PRMT5 CASP9 RFC4 SUMO1 BYSL PSMD11 TUBA3C MUTYH POP7 STXBP2 NME1 DAZAP1 PAK1 SNRPB MRE11 LCK CHEK2 SP1 PFN1 CCNB2 EWSR1 CCNA2 RFC2 PLPP2 DSCC1 CHAF1A PPAN GRB7 SIGLEC12 COPS6 PSME3 TIMCC CDT1 CDC7 CDA EXOSC9 COIL MRM3 DDX11 ARL4A FOXO4 SOCS1 GADD45A EPPK1 WEE1 KIT HSPH1 TOE1 PCNA PRNP SRSF2 HMMR STRBP PPID GAR1 SMARCAD1 SNRPC SNRPE STXBP3 LSM7 POLR1D MYBL2 CXADR AURKB SRSF3 NUP50 RMND5B AURKA NOC2L SNRPA BAG6 CKS1B PARP1 DHFR SIRT1 RPA2 SNRPN HSPA9 PBX1 GOT2 MYB MCM2 AIMP2 TRIM28 HNRNPK PFDN6 HSPA8 RPA3 CCND1 ATIC PMAIP1 MCM5 ZNF165 SEPHS1 LRIF1 EXOSC3 ZFP42 NFKBIB UNC119 PASK KPNB1 EXOSC7 MCM6 CDK7 SMNDC1 ERCC5 SALL4 NACC1 POP5 ORC1 SMARCC1 CENPE RECQL4 DHCR24 MCM3 TARBP2 POLD2 LSM6 DPPA2 STX3

Column: pgen.1009876.s004.csv--human_gene_symbol
Caption: **S2 Table**  mSigDB “MUELLER_PLURINET” gene list.(CSV)  Click here for additional data file
Genes (105): PLCG1 LCK PPP1CA CDK2 IL2RG DAPP1 UBE2N PRKAR2A RAF1 PTPN11 PIKFYVE ARF1 TIAM1 ARHGDIA PRKAA2 IRAK4 TSC2 PIN1 AP2M1 TBK1 AKT1S1 GRK2 PLA2G12A PAK4 AKT1 STAT2 MAPK8 E2F1 ECSIT CAB39 RPS6KA3 ACTR2 NGF NOD1 DUSP3 TNFRSF1A RIPK1 HRAS PFN1 FASLG MAPKAP1 TRAF2 IL4 CDK1 SFN ARPC3 RPS6KA1 CAMK4 MAPK10 PRKAG1 CAB39L GNGT1 THEM4 PIK3R3 PRKCB DDIT3 PTEN CDKN1B FGF22 MKNK1 ITPR2 CDKN1A RIT1 MKNK2 NFKBIB ADCY2 CXCR4 YWHAB CSNK2B RAC1 NCK1 EGFR SLC2A1 MYD88 CDK4 FGF17 GSK3B FGF6 TRIB3 MAP3K7 UBE2D3 MAPK9 PITX2 SMAD2 RPTOR MAP2K3 ACTR3 SLA CFL1 MAP2K6 VAV3 SQSTM1 ATF1 EIF4E GRB2 CALR ACACA CLTC PDK1 RALB MAPK1 PPP2R1B HSP90B1 GNA14 PLCB1
